Paper: PMC10102334
Source: Rummagene, which extracts columns of genes from supplementary tables. Genes are given as human symbols even where the study used another organism, and not in the table's order.

Column: Table_1.docx-0-Putative_causal_gene
Caption: Click here for additional data file
Genes (30): SHB, FST, MYEOV, SUGCT, SOAT1, CLEC16A, EDNRA, RASSF10, PNPLA3, FGF10, SPRY2, CSTA, DBX1, ERRFI1, ADAMTS18, C8orf48, SEMA4B, PRDM1, SOX7, TIMP3, TIMP4, WNT10A, PRAG1, PARD6G, ANKRD55, TBX18, BCL11A, BORCS5, FCHO2, DLG1
